Paper: PMC4234518
Gene lists read by software from the paper's tables and supplementary files (Rummagene). Names were converted to human gene symbols, whatever the organism studied; row order is not kept.

Column: 1471-2164-15-304.pdf-1-AGO1
Genes (24): AGO2 CAPRIN1 ELAVL1 EWSR1 FUS FXR1 FXR2 HNRNPA2B1 HNRNPC HNRNPD HNRNPU IGF2BP1 IGF2BP2 IGF2BP3 LIN28A LIN28B MOV10 PUM1 PUM2 TAF15 TIA1 TIAL1 U2AF2 ZC3H7B
